Paper: PMC11137090
Gene lists read by software from the paper's tables and supplementary files (Rummagene). Names were converted to human gene symbols, whatever the organism studied; row order is not kept.

Column: 41467_2024_48956_MOESM2_ESM.pdf-25-Unnamed_0
Genes (11): ADAMTS2 IGFBP7 SEMA4D SSC5D THBS1 TNC FBN1 VCAN PLAU CXCL10 PAM

Column: 41467_2024_48956_MOESM2_ESM.pdf-26-Unnamed_1
Genes (10): SSC5D CXCL10 PLAU THBS1 SEMA4D VCAN PAM FBN1 TNC IGFBP7

Column: 41467_2024_48956_MOESM4_ESM.xlsx-SupplTable1-Unnamed_1
Genes (1021): CD200R1 GSTM2 AASS COQ5 BAZ2B CYBB NUDT18 SLC22A4 CA2 PLEKHA1 RGS2 SRC TMEM86A TRIM47 KCNK6 PXMP2 SLC31A1 MAGEH1 CCDC3 TP53I11 MGAT4A DSN1 SPIRE1 FXYD5 SNX5 ROCK2 DYSF HK2 BHMT PARVG PKMYT1 ZMAT3 AK3 SPARCL1 TLR9 MMP12 PLGRKT EPHA3 PPM1H LCN2 LPXN ANKRD27 ADH5 HAL MBNL3 CD48 FRMD6 SLC35F5 WLS PIP4P2 SMC2 MICALL2 PLXNA3 TIMP1 SLC44A2 RNF150 FHL1 TLR7 CD9 ARHGAP19 ALDH18A1 CTSC GRK3 AFMID CEP162 TNS3 CCDC88A SOWAHC SYNPO PLA2G15 MYADM RHBDF1 RERE AP5Z1 CYGB CD44 GLTP PLD3 ABCB1 IFIT3 RRAGC CAPRIN2 DES LAMA2 TOP2A FGD3 SLC25A4 L3MBTL3 BMP5 TMEM45B IL1RN RINL TTC39A PRC1 HPSE DENND1C SLAMF8 ASTN2 MYO1G TFEC FSTL1 ARG2 SELP ENC1 KLHL6 BOC TIMP2 DDAH2 FHL2 AHNAK PIP4K2A PRKCB COL4A2 ARHGAP25 RUFY4 RIPK2 SELPLG HLA-DMA ENTPD1 TGM2 NAGK TRIM68 CIITA HDAC7 LIMCH1 TCAF1 NLRP1 VEPH1 SLC27A5 SLC22A25 NDRG2 HLA-DQA1 ITGB5 GDF6 SVEP1 KSR2 AMACR PFKFB4 SLC66A3 ACER2 CLN6 OSBPL3 BCL2 IGFBP2 CD38 DAPP1 HBS1L ITPRIPL2 PHF11 NLRP6 EPHA7 PAH GADD45B UGT3A1 PDGFB CC2D2A SIRPB1 BTD CTH CEP170 HLA-A SH3BP1 ASPM HSD17B6 COL5A2 MYOF PLAT APOBEC3B WDFY4 STK11IP LUM AKR1D1 MSR1 NUP93 MYO1F DNASE1L1 RBP1 DENND11 CIDEC CD34 EHF CDCA7L CCDC71L INPP5D STING1 PSAT1 TNC PCLAF BUB1B CLCN5 XCR1 CERS2 RNF186 ADAM8 SSH1 PNLDC1 TMEM164 ADRA2B ZNF704 MCAM SLC5A6 IRAG2 ADAMTS2 OSGIN2 GPR35 MKI67 ADAM19 TMEM132A EFEMP1 TIMP3 CREB3L1 PFKP UNC5B ABCA5 C1QTNF1 MCM6 TICAM2 PHLDB1 TBX20 ACMSD ARL8A SESTD1 MLPH CD84 ITGAX ITGA4 CTSK PLIN3 PCDH17 CNBP KCNK13 LRRCC1 SRD5A1 FBLN5 PLA2G4A TAGLN2 EVL PLIN2 ARMCX3 RALB ARVCF MAN1C1 RD3 COL6A3 OTUD7B TPR MEDAG TRAF3IP3 TCTN3 KDELR3 ITPRIPL1 SACK1A ENPP2 CEACAM1 RTKN AHCY SLC35F2 ATP6AP2 MPV17L VOPP1 TOB1 CA3 SCNN1A PLVAP TRAF3 DDR2 SEMA4C FUT7 DBT RPS6KA1 GATM IFI16 TCEAL8 CHSY1 VCAN ZNF449 SLC6A8 PADI2 IKZF1 FGD2 ADAM10 RNASEL PPIC LRRC14B TRPV2 SELENON SLC1A3 PSAP GCDH PMP22 HPD CLMP CD22 SCIMP CYP27A1 STARD7 TPD52 IFT57 BTK FBN1 KCTD11 CCNA2 RTN4 SLC36A4 CPS1 FKBP1A MYO1C SYN1 ADCY7 SLC25A13 LTBP3 LAIR1 GDF2 SNN VNN1 IL18BP COL4A1 A4GALT CLIC1 TNFRSF10A ARHGEF2 MAGED2 TSPAN15 SLC20A1 SLF2 DSE DAAM2 ARL4C BMP2K FAM47E DCAF11 PDGFRB LGALS1 CHST11 GABBR1 JUN EHD4 RCN3 GCLC FLOT1 PRKAB2 SWAP70 IFNGR1 SLC25A27 CPZ NCKAP1L IVD DCK RAB3D PPT1 GOLT1B PTGFRN LIG1 RBM3 MCOLN2 LPCAT2 SLC29A3 DDR1 KIF11 SLC6A12 POLR3G PLD2 MID1 CORO2A STRIP2 SOCS5 SLC16A6 GPI TNFAIP3 COL14A1 ARRB1 CARD10 SECTM1 CAPN6 WNT4 NEB SPTAN1 FAH MMP2 ZSWIM6 SOAT1 CCDC80 CMTM7 FCGR1A NARS2 EMP3 ANO6 ZC2HC1A NUF2 TRPS1 SCUBE1 RNF213 TMEM154 ACTN1 EHD2 SYT1 MYO9A NFKBID DUSP5 SYT9 CSF2RB TNXB ELOVL7 ARHGAP11A FCER1G PXDN RASGRP2 UNC119 OAS2 ZNF25 CELF2 EGFLAM TIAM2 PRKCD CYP2C8 NSUN2 RASAL1 DUSP10 ABCC9 HIBADH CDK14 CACNA2D1 FMOD ALAS2 PTPRE CHIC1 DBN1 LRIT1 LSP1 PAMR1 COL3A1 PAICS RNF144A SAMHD1 DNASE2 CYB561 CMBL ALOX5AP EZR NFKB2 IL34 FOSL2 PAPSS2 ANLN MVP DTX3 FMNL3 CCR5 TBC1D1 GALNS KDSR MAD2L1 SPRED3 NLRP3 PCDH7 GCNT1 TIA1 EVC RFTN1 RBP4 GTPBP2 GPX7 TES PTPRC DPYSL3 NCAPG2 CADM1 YWHAH NCF2 CHRM3 GCHFR CTBS SORL1 HIP1 DLGAP4 GAB2 GNB1 SLC5A1 RAB8B TM4SF4 PTPN22 GSTK1 GPX3 SEMA4D SLC7A8 VAMP1 SLC22A7 GADD45A TENM4 PCOLCE SETD7 HES1 ALDH3B1 HERC3 HEY1 APCS EMB HLA-DRB5 STX3 ARMCX2 GPAT3 PLEKHO1 ARHGAP30 LIPC CTSS LEPROT PRR5L MFGE8 PDE1A ALDOA HEYL TTC3 MAP3K6 PDE6G ECSCR AXL IL1A NCOA7 SIRPA CPEB1 SEPTIN4 NUSAP1 ST3GAL2 DNMT3A PDE3A ACVRL1 IDI1 NAIP TLCD2 TNIP2 NOL4L ARHGAP39 CCND1 CPOX RUNX1 PLCE1 KCNAB2 GPHN ADAMTS14 LAMC1 INTS6 SMPD3 COL6A1 LAMB1 GALNT3 LRRFIP1 SORBS1 F2R GPC6 RELN PPFIBP1 ABR AURKB COL16A1 ZFP57 SUSD2 TRERF1 PKIB DOCK2 SYTL2 SRXN1 ZIK1 ARRDC1 C1QTNF5 PTPN13 EGR2 BANK1 ZNF202 PIPOX PAK1 TMEM165 IGSF10 LRIT2 PRKCA PLAU ELF4 UBE2D1 SAT1 TAGAP CXCL14 PRRG4 PDGFD RORC CYP4F8 SMG1 PLK4 ANGPTL2 ACSL1 CERK BGN CYTH3 CXCL10 VIM GSTA3 HPX HSD17B7 C11orf86 CYP4V2 ARHGAP15 MAP4K4 MCL1 SLFN13 CLN3 CACNB3 RHOH KIF15 COL6A2 CENPE LHFPL6 SEMA5A LIPA TENM3 RALGDS ITGA1 BID SPARC TTC39C FREM1 MYBL1 PITPNM1 ROPN1L FRRS1 PRSS23 NIBAN1 PTPRO SLFN12L SRPX2 C18orf54 PITPNA ATP7A SAMD4A TANC1 CRYBG1 PCK2 RTN4RL1 UPB1 CD14 SEMA4B COTL1 TNIP1 TIFAB LGALS3BP APOC2 VILL COL5A1 WDR1 RPS6KA3 SYNJ2 RNF38 PLPP2 ADAMTSL2 APPL1 HAP1 COL1A1 TIPE2 RHOC CLEC14A DDX60 BCO1 PCDHGC4 SERPINE1 BAX IZUMO4 TGFBR3 TNFAIP8 NAPSA APP ARHGAP17 SPICE1 VSIR LACC1 TXNDC15 AEBP1 RGS5 WNT5A FUCA2 CD63 ARHGAP10 SPRR1A LOXL3 AP1S3 STK17B ATP8A1 POLK TNFRSF21 PIGP MEF2C TMEM65 ECHDC1 ZNF608 LUZP1 MAP4 STX7 NAV1 MYO5A ST6GAL1 SYK ACAP1 CRISPLD2 FLNA MARCHF6 MICAL1 SOD3 PLEKHM3 NTN1 SASS6 DOCK11 STARD9 ELMO2 CDC42EP3 MAPK7 IL15 NSL1 AKT3 RCSD1 MS4A6A ATP8B2 IL10RA APPL2 SLC25A17 TMCC3 ANXA4 AMOT B3GLCT CLEC7A ACADSB LYNX1 UGT2B17 ADAM17 FLT3 RASA4 LOX CLEC12A WEE1 ZEB2 IGFBP7 CHMP4C SLC1A5 CCR2 OAT PACS1 CA13 MAPK3 INTS6L TGFBI HLA-DMB KIF22 WIPF1 NSDHL CRIP1 TGFBR2 PILRA TNFRSF11A ANXA5 CX3CL1 HSD17B13 ENTPD8 LDB2 POSTN GUCY1B1 CAMK2D PHACTR2 SLFN5 SGCB ARMC10 GNG7 SYT12 IL22RA1 SAA1 CYTH4 CD300LB FRMD4A SLC25A15 IFIT2 CLCF1 ASPA ABCA9 CLSTN1 FCHSD1 CLEC4E NUPR1 ADAMTS10 MORC4 GSS SEC14L1 FUNDC1 CCR7 CLEC10A LBH SASH3 CERS5 C8B SERPINB8 GMIP PLG UNG STK39 PI15 PARP14 PEAK1 RTN1 CD36 ANTXR1 OTULINL BICC1 PHLDA3 TCF21 BCL2A1 CFAP69 CLIP2 ACE DKK3 PIK3CG ITGA6 PLCG2 NID1 SAMD5 FGFR2 SEPTIN8 PLSCR1 NCEH1 LAT2 BBS7 HK1 FBLN2 SGO2 MYO9B GNG2 ERMP1 EPHA2 ARHGEF6 OSMR KIF20B SERPINF2 CDC42SE1 EPHB2 OXCT1 SPATS2 BLNK TRIM36 CD40 ADAMTS15 PDGFRA TNFSF12-TNFSF13 SUSD4 EMILIN1 ETS2 ISYNA1 HEXB UBASH3B GPR137B GLS BUB1 BCL9 IL16 IL18R1 PLEKHG2 EPB41L1 ABCD2 ANGPT1 CYRIA SEMA6D SIAE PGM3 SAMD9L ARHGEF25 PON1 ADCYAP1R1 COL1A2 MXRA8 TLR4 EXOC4 PSEN2 ANXA3 ITGAV ADAMTS9 SEMA3B PKIA ALPK1 CXCL16 CKAP4 PLAGL1 SERPINH1 GLIPR1 CGREF1 NEDD9 CRTAP KCNJ16 DIP2B CAMK1 GLIS2 ITGBL1 CNTLN ROBO2 TMEM119 S100A9 GIMAP8 KCTD12 SCAMP5 FAM124A MATN2 PDE4A SLC16A9 IQGAP1 CDC14A SERPINA1 GGT5 INCENP HACL1 TRIM35 EIF5A2 CD1D PRELP NR4A3 LGALS3 AIF1 TREM2 NCAPG LRATD2 CTSD NUDT4 FCGR2A ICAM1 EFEMP2 BIRC5 ADCY3 NNMT FILIP1L APBB1IP CPXM1 TRHDE NRAS ABCC5 SSC5D PAM TCF4 SFXN3 SP140 EMP1 ST8SIA4 ZBP1 PRCP ANXA2 FGL2 RASA3 CSRP1 SLC4A4 P3H3 GUCY1A1 OTUD1 BTG2 TBC1D9 C3orf70 KMO MPP1 CD72 ALDH8A1 S100A6 FAM111A SPRY1 CTPS2 ARHGAP22 HLA-DQB1 TACC2 ACOT9 RHOQ UAP1L1 SPDL1 FBLIM1 SELENOP APOA4 TBXAS1 MFAP3 ADCY6 HGF SLC8A1 KRT8 PLEKHO2 SPTLC2 TSPAN3 RGS19 SRD5A3 ARHGEF17 AP1S2 EDNRA BDH1 PSD4 FABP7 PTPN7 SPECC1 MSMO1 ABHD2 HSD3B1 GSN TOR3A FAM43A TSPAN8 TEAD1 CSF3R AMZ1 ANKRD12 CDKN2C COLEC11 AGXT FOXN2 EPSTI1 ADAMTSL3 RHOB LDHD MATK DNAJC10 HMOX1 RNF24 UCK2 TMEM229B HTRA1 EDA2R PLCB2 GPR12 SLC37A2 C8G

Column: 41467_2024_48956_MOESM7_ESM.xlsx-Figure_4-Unnamed_7
Genes (307): PON1 GLTP COL1A2 POSTN MYO9B SOD3 EFEMP1 UNC5B CDC42EP3 PLXNA3 PLVAP SPTAN1 CCR2 FHL2 SMG1 ST6GAL1 NFKBID DUSP10 CTH ABCC9 SEPTIN8 CYB561 SRC OAT SLFN13 PHLDA3 FBLIM1 NUDT4 PDGFRA NAV1 MCAM PRSS23 L3MBTL3 SRPX2 FRRS1 LOXL3 SLC31A1 SERPINH1 EHD2 COL1A1 MXRA8 ACAP1 LGALS3BP VCAN HK2 TAGLN2 HBS1L PDE1A SLC22A25 VSIR PLAGL1 AEBP1 MATK PLEKHG2 SLC25A17 SVEP1 PARVG ARHGAP10 CD34 NR4A3 PRRG4 FBN1 ARHGAP22 CLIP2 MAPK7 COTL1 GABBR1 KCNAB2 SFXN3 NSL1 RHBDF1 PI15 FAM43A EVC MYO9A FXYD5 IKZF1 EPHB2 MCOLN2 TRPV2 GDF2 SPECC1 GCLC CA13 PDGFD ANXA2 LAT2 C1QTNF1 IGFBP7 SLC35F2 CACNA2D1 PKIB PLAT GPX3 CCND1 NARS2 DPYSL3 CYP2C8 EFEMP2 ARHGEF2 ADCY7 SSH1 BAX PMP22 HLA-DMA EMP3 DBN1 SELENON TMEM229B CXCL10 GSN UAP1L1 MICALL2 FCGR2A TREM2 GGT5 SPRY1 LAIR1 CAPRIN2 SLC5A1 TMEM164 PACS1 RERE CLMP STX3 WDR1 SELPLG ANGPT1 TMEM119 ARMCX2 FLNA ITPRIPL1 DKK3 STING1 CNTLN SELP SLC35F5 TTC39A RUNX1 PLEKHA1 CIITA KSR2 SUSD2 SORL1 DENND1C CAMK2D LUM RASA3 FMOD CRISPLD2 CREB3L1 FMNL3 ATP8B2 LAMB1 BUB1B MICAL1 RGS5 SLC25A13 LBH ADAMTS15 CD72 FOXN2 ANTXR1 KDSR TANC1 RASAL1 TIMP2 ARL4C CPEB1 TNIP2 KCTD11 DNMT3A ADAMTS2 HACL1 TNXB PDGFRB SLC6A8 BTG2 CDCA7L PLAU ACADSB ABCA5 VIM SEMA4D CDC42SE1 CCR7 BGN COL4A2 EHF CDK14 P3H3 ABR EMILIN1 TNFAIP8 EHD4 MVP GPHN OSMR ITGAX ITGBL1 CCDC80 GPX7 S100A6 ARHGAP30 BOC ANGPTL2 COL5A1 SASH3 COL4A1 STK11IP ACSL1 STARD9 CAPN6 EPHA3 SSC5D FGFR2 DSN1 CACNB3 CYTH4 ACE LGALS3 ZBP1 COL3A1 FGD3 FUT7 KMO DTX3 PTPN7 ELF4 CLSTN1 COL6A2 BCL2 PTPN13 BDH1 CYTH3 ARHGEF17 PAH DBT SLC1A5 RHOH RGS19 ALDH3B1 MARCHF6 SLC66A3 GPR35 PRKCD SOAT1 WNT4 AK3 LSP1 SEMA3B ROBO2 MFGE8 RINL KLHL6 LAMA2 FBLN5 ADCY3 ADAMTSL2 DIP2B SLAMF8 TMEM132A ZNF449 TENM4 GMIP ELOVL7 HEYL ALDH8A1 COL6A3 C8B SRD5A1 ADAMTS10 PLEKHO1 HDAC7 PRKCA PHLDB1 IL34 BICC1 SNN EGFLAM ARHGEF25 TIMP1 MCM6 MYADM CNBP PLPP2 PLEKHM3 COL16A1 NLRP1 PFKFB4 HIBADH HK1 POLK VILL RORC FSTL1 TRAF3IP3 FBLN2 GLIS2 AHNAK PFKP MMP2 CCDC3 ITGAV TRERF1 PRELP COL14A1

Column: 41467_2024_48956_MOESM7_ESM.xlsx-Figure_4-Unnamed_13
Genes (482): IL16 MCOLN2 GPX7 NCF2 GADD45A HGF C1QTNF1 AXL FGD3 PDE1A PXDN CD48 EFEMP2 ACAP1 ACVRL1 LAIR1 FREM1 CHSY1 PRR5L SSC5D EHD2 ALDH8A1 ACMSD KCNK13 RUNX1 BDH1 PIPOX EIF5A2 KCNJ16 MLPH KCTD11 MYADM ABCC9 DOCK2 COTL1 NR4A3 FBLIM1 IGSF10 SLC31A1 ACTN1 RALGDS ZNF704 SWAP70 SLAMF8 CRTAP MICALL2 SYTL2 AEBP1 SELENON GRK3 PFKFB4 FMNL3 ITPRIPL1 PLAT ADAMTS9 TIMP3 GATM NCEH1 APPL2 CERS5 PDGFD TRAF3 TMEM164 CPEB1 CAPN6 SPRY1 COQ5 NEDD9 DUSP10 STING1 MFGE8 MXRA8 TNFAIP3 HK1 DOCK11 ACADSB OXCT1 ADCY7 STK17B GLIPR1 TNFRSF10A NIBAN1 ADCY3 BUB1B DLGAP4 SLC25A13 ZEB2 LAMA2 DAAM2 AGXT PTPN22 IFI16 PAM CYTH3 PLPP2 TTC39A HEYL VIM ANGPTL2 GCLC COL4A1 CXCL10 IGFBP7 LAMC1 LGALS3 CYTH4 CDC14A PTPRE TSPAN15 IL15 GPHN EPHA3 FXYD5 ARHGAP25 HDAC7 ARHGAP22 SEMA6D RBP4 CPOX SLFN12L ATP8B2 FBN1 CYP2C8 OAT OSMR TNS3 FGFR2 SEPTIN8 ANGPT1 ENTPD8 TNFRSF21 MARCHF6 ARHGEF17 LOXL3 NSL1 ARHGAP15 ENTPD1 EHD4 ABCA5 NUP93 PTPN7 PIK3CG S100A6 PRKCD PRELP CD72 PLAGL1 SETD7 PAICS PACS1 PLEKHG2 BAX RTN1 COL16A1 RAB8B COL3A1 SLC5A1 BUB1 CD44 HK2 GDF6 ADH5 ZNF25 SYK INPP5D RNASEL DDR1 STX3 SMG1 MCAM CLEC10A SLC35F2 CDC42EP3 ABR TES TBC1D9 PON1 PI15 CCDC3 TXNDC15 ARHGEF25 TIMP1 CHIC1 WIPF1 VSIR FRRS1 PMP22 SLC1A5 TCF4 CLCF1 WLS HIP1 SLFN13 NFKBID HSD17B6 CACNB3 GUCY1A1 ZC2HC1A PLIN2 NLRP1 FUT7 MYO9B ZIK1 PLVAP A4GALT BCL2 VNN1 ANXA4 PHLDB1 OTULINL LIPC LAMB1 TOB1 SPTAN1 SRPX2 FAM43A KSR2 DPYSL3 TMEM132A EPB41L1 PLCB2 SLC25A17 EHF BICC1 FSTL1 RNF24 SFXN3 CCR7 CYP27A1 COLEC11 AKR1D1 C8B EDNRA ADAMTS10 TIFAB SASH3 CMBL SOWAHC COL6A3 RELN KMO FGD2 DSN1 TMEM65 TIMP2 TANC1 SUSD2 RNF186 TNXB SRD5A1 DBT MCM6 ARMCX2 KCNAB2 DIP2B VOPP1 BTG2 TNC TMEM165 AK3 PLEKHM3 SELP CLIP2 CELF2 SRC EPHB2 PARVG SLC6A12 UNC5B NAV1 FBLN5 MYO1G MYO5A LHFPL6 RNF150 SPARCL1 EGFLAM ADAM19 CDC42SE1 AKT3 AHNAK CLCN5 AMACR ARL4C CIITA ADAMTSL2 PCK2 HLA-DMB RCSD1 VCAN CLMP PDGFRA KCTD12 SLC25A27 DBN1 PHLDA3 PIP4P2 FLT3 FMOD PAMR1 COL1A1 ITGAX BTD ITGA4 KCNK6 LBH ACSL1 INTS6L PKIB RHBDF1 PAPSS2 RORC CMTM7 CSF2RB GUCY1B1 SEPTIN4 ROPN1L RINL RGS19 SOD3 CEACAM1 DNMT3A CREB3L1 STARD9 SLC66A3 UPB1 HACL1 CHST11 CERS2 IKZF1 APCS EDA2R TNFRSF11A RASGRP2 GNG2 WDR1 KLHL6 FCHSD1 ALDH3B1 TRERF1 DCAF11 SPATS2 TREM2 ARHGAP30 WDFY4 GABBR1 GMIP OSBPL3 COL6A2 PDGFRB BHMT CACNA2D1 DDR2 PTPN13 RHOH STK39 LOX TENM4 CCDC80 SELPLG PLEKHO1 IL34 GLS ADAMTS2 CD300LB HLA-DMA TMEM119 TCF21 UBASH3B ALOX5AP ST6GAL1 ZBP1 DAPP1 ABHD2 EZR PLA2G4A BOC ITGBL1 COL1A2 ANTXR1 RHOQ AFMID SEMA4D FLNA PDE3A SP140 DENND1C ABCD2 COL14A1 CNTLN ELF4 BGN TRPV2 SYT9 HSD17B13 CRISPLD2 GSN LAT2 LUZP1 PRSS23 KDSR SVEP1 EVC GGT5 SSH1 SERPINF2 TMEM229B SLC22A25 CCNA2 SPARC P3H3 IFT57 TAGAP GLTP FHL2 PRRG4 MMP2 DYSF ITGB5 PIP4K2A GNB1 DKK3 SORL1 PCLAF LSP1 PDE4A IQGAP1 DENND11 MYO1F VILL TRAF3IP3 TNFAIP8 LUM CTH GLIS2 EMP3 GPX3 CA13 CC2D2A WNT4 ARHGAP10 FRMD6 PAH CCR2 CDK14 SLFN5 PRKAB2 COL5A1 PLAU DTX3 PLG CNBP RASA3 CCR5 PLXNA3 MYOF ARHGEF6 SLC22A7 CD34 SPECC1 PLCE1 ANXA2 SLC27A5 TLR7 COL4A2 BMP5 ADAMTS15 ANXA3 VEPH1 EFEMP1 MICAL1 ITGAV ARHGEF2 HIBADH ELOVL7 SNN PFKP FBLN2 CLSTN1 RASAL1 EMB NLRP3
